Paper: PMC8643020
Gene lists read by software from the paper's tables and supplementary files (Rummagene). Names were converted to human gene symbols, whatever the organism studied; row order is not kept.

Column: 12920_2021_Article_1115.nxml--Candidate_tumor_gene_biomarkers
Caption: genes in detail and defined them as candidate tumor gene biomarkers of glioma (Table **4**)  Candidate tumor gene biomarkers of gliomaATP6V0BGUK1MRPL20RAB30NDUFS5TMEM160ZNF195DDRGK1ARF5MRPL41NDUFA1GOLIM4COX5BNDUFA13NDUFB8NCOA4ARL2SDHBROGDIBMPR1A
Genes (20): ARF5 ARL2 ATP6V0B BMPR1A COX5B DDRGK1 GOLIM4 GUK1 MRPL20 MRPL41 NCOA4 NDUFA1 NDUFA13 NDUFB8 NDUFS5 RAB30 ROGDI SDHB TMEM160 ZNF195
